Paper: PMC5085236
Gene lists read by software from the paper's tables and supplementary files (Rummagene). Names were converted to human gene symbols, whatever the organism studied; row order is not kept.

Column: oncotarget-07-35379.nxml--Symbol_1
Caption: CLBL-**1**  List of samples used in RNA sequencingS19S20S21S22S23S24S25S26S27S28S29S30S31S32S33S34S35S36
Genes (12): RPS23, RPS28, RPS27, RPS29, RPS24, FAU, RPS21, RPS20, HTR1E, RPS19, RPS26, RPS25
